Gene lists read by software from the paper's tables and supplementary files (Rummagene). Names were converted to human gene symbols, whatever the organism studied; row order is not kept.

Genes (8): C12orf57, C2, C3, C4A, C5, C6, C7, C9
Column: JEPH2022-5953522.nxml--Serial_number
Caption: SPSS software, and the weight of each secondary indicator is obtained as shown in **Table 3**  Indicator weightsC1C2C3C4C5C6C7C8C9C10C11C12

Paper: PMC9536963
